Paper: PMC4482623 (part 15 of 41)
Source: Rummagene, which extracts columns of genes from supplementary tables. Genes are given as human symbols even where the study used another organism, and not in the table's order.

Column: pone.0130743.s008.xls-Top_25-Unnamed_4
Genes (1617): ABI1 ABL1 ABL2 ABRAXAS2 ABT1 ABTB1 ACIN1 ACTA1 ACTA2 ACTB ACTC1 ACTL6A ACTN1 ACTN2 ACTN4 ACTR1A ACVR1 ADCY3 ADCY5 ADD1 ADNP ADORA2A ADRM1 AEBP1 AFDN AFF2 AGAP2 AGO2 AHCTF1 AHI1 AHR AIFM1 AKAP12 AKAP8 AKT1 ALOX5 ALX4 ALYREF AMOTL1 ANAPC1 ANAPC11 ANAPC2 ANAPC5 ANAPC7 ANKRA2 ANKRD37 ANKRD6 ANP32B ANXA5 AP2A1 AP2A2 AP2B1 AP2M1 APBB1 APBB2 APC APEX1 APLP2 APOA1 APOE APP APPL1 AQP2 AQR AR ARHGAP35 ARHGEF2 ARID1A ARID1B ARID3A ARIH2 ARNT ARRB2 ASCL1 ASH2L ATAD5 ATF2 ATF3 ATF4 ATF5 ATF7IP ATM ATN1 ATP1A1 ATP2B1 ATP6V0A1 ATP6V1A ATP6V1G1 ATR ATRX ATXN1 ATXN2 ATXN3 AURKA AURKB AXIN1 BACH1 BAP1 BARX2 BAX BAZ1A BCL10 BCL11B BCL2 BCL2L1 BCL6 BCLAF1 BCOR BCR BICDL1 BIN1 BIRC2 BIRC3 BMAL1 BMI1 BMPR2 BOP1 BPTF BRAF BRCA1 BRCA2 BRD7 BRD8 BSX BTBD10 BTK BTRC BUB1 BUB1B BUB3 CACNA1A CACNA1B CACNA1C CACNB3 CACYBP CAD CALCOCO1 CALD1 CALR CAMK2A CAMK2D CAND1 CAND2 CAPN2 CAPZA1 CAPZB CARM1 CASK CASP3 CASP9 CATSPER1 CAV1 CAV3 CAVIN1 CBL CBLB CBX1 CBX2 CBX4 CBX5 CBX8 CCAR1 CCNA1 CCNA2 CCNB1 CCND1 CCND3 CCNE1 CCNG1 CCT2 CCT4 CCT5 CCT7 CD247 CD2AP CD2BP2 CD40 CD47 CDC16 CDC20 CDC23 CDC27 CDC34 CDC37 CDC40 CDC5L CDCA5 CDCA8 CDH1 CDH15 CDH2 CDH23 CDK4 CDK5 CDK6 CDK9 CDKN1A CDKN1B CDON CDX1 CDX2 CDX4 CEBPA CEBPB CEBPG CEBPZ CENPV CEP152 CEP170 CEP290 CEP350 CEP43 CEP55 CEP72 CEP76 CEP97 CERS2 CERS5 CETN2 CFL1 CFTR CHAF1A CHCHD3 CHD3 CHD4 CHD5 CHD8 CHEK2 CHUK CIITA CISH CIT CITED2 CITED4 CKAP5 CLK3 CLOCK CLP1 CLTC CNOT3 CNOT7 CNOT8 CNTN1 COIL COPS2 COPS3 COPS4 COPS5 COPS6 COPS8 COTL1 CPEB1 CPNE1 CPSF1 CPSF2 CPSF6 CREB1 CREB3L2 CREB3L4 CREBBP CRK CRNKL1 CROCC CRY1 CRY2 CRYAB CSDC2 CSE1L CSF1R CSK CSNK1A1 CSNK1D CSNK1E CSNK2A1 CSNK2A2 CSRP1 CTBP1 CTBP2 CTCF CTCFL CTNNA1 CTNNB1 CTNND1 CTR9 CTTN CUL3 CUL4B CUL5 CXXC1 CYLD DAB1 DAB2 DAG1 DAXX DAZAP2 DBN1 DBP DCTN1 DCTN2 DCX DDB1 DDIT3 DDX1 DDX17 DDX19A DDX20 DDX21 DDX24 DDX3X DDX3Y DDX4 DDX41 DDX47 DDX5 DDX51 DDX56 DFFB DGKZ DHX15 DHX36 DHX9 DIMT1 DKK1 DLG1 DLG3 DLG4 DLL1 DLX1 DLX2 DLX4 DLX5 DMAP1 DMD DMRT2 DMRTC2 DNAJA2 DNAJA3 DNAJB6 DNM1 DNM2 DNMT1 DNMT3A DNMT3B DNMT3L DPF2 DPY30 DUSP2 DUSP3 DUSP9 DVL1 DVL2 DYNC1H1 DYNC1I1 DYNLL1 DYNLL2 E2F1 E2F2 E2F4 E4F1 EBNA1BP2 ECSIT EDAR EDC4 EED EEF1A1 EEF1A2 EEF1D EFTUD2 EGFR EGR1 EGR2 EHMT1 EHMT2 EIF2S1 EIF3A EIF3E EIF3G EIF3K EIF3L EIF4EBP1 EIF5A ELAVL1 ELF1 ELK1 ELOA ELOB ELOC EMD EML3 EMX1 EMX2 EP300 EP400 EPAS1 EPC1 EPM2A EPOR EPS15 EPS15L1 EPS8 ERBB2 ERBIN ERCC3 ERCC8 ERG ESPL1 ESR1 ESR2 ESRRA ESRRB ESRRG ETS2 ETV3 ETV6 EWSR1 EYA1 EYA3 EZH2 F11R FABP1 FADD FANCC FANCD2 FANCL FAS FBXO32 FBXW7 FCHO2 FEM1B FEN1 FGFR1 FHL2 FIZ1 FLNA FLNB FLOT1 FLT1 FLT3 FMN1 FMR1 FOS FOXH1 FOXN2 FOXO1 FOXO3 FOXP1 FOXP3 FOXP4 FRAS1 FRG1 FRS2 FTSJ3 FUS FXR1 FYB1 FYN FZD8 FZR1 G3BP1 GABBR2 GADD45A GADD45B GAP43 GATA1 GATA3 GATA4 GATA5 GATA6 GATAD2A GATAD2B GFAP GFI1B GHR GJA1 GLI1 GLI2 GLI3 GMEB1 GMEB2 GMNN GNA11 GNA13 GNAI2 GNAI3 GNB1 GNB2 GNL3 GNL3L GPBP1 GPS1 GPS2 GRAP2 GRB2 GRIA1 GRID2 GRIK1 GRIK2 GRIN1 GRIN2A GRIN2B GRIN2D GRK2 GRM1 GSC GSK3B GSTP1 GTF2A1 GTF2A1L GTF2B GTF2E1 GTF2E2 GTF2H1 GTF2H2 GTF2I GTF3C1 GTF3C2 GTF3C5 GTF3C6 GTPBP4 H1-1 H1-2 H1-4 H1-5 H2AC20 H2AC21 H2AC25 H2AX H2BC21 H3-3A HADHA HAND1 HAND2 HAUS1 HAUS4 HCFC1 HCK HCLS1 HDAC1 HDAC10 HDAC2 HDAC3 HDAC5 HDAC7 HDAC9 HDGF HDLBP HELLS HELZ HERC2 HES1 HES6 HESX1 HHEX HIF1A HIPK2 HIRA HLF HMGA2 HMGB2 HNF1A HNF1B HNF4A HNF4G HNRNPA0 HNRNPA1 HNRNPA2B1 HNRNPAB HNRNPC HNRNPD HNRNPF HNRNPH1 HNRNPK HNRNPL HNRNPLL HNRNPM HNRNPU HNRNPUL1 HOMER1 HOMER2 HOMER3 HOOK1 HOXA1 HOXA10 HOXA11 HOXA13 HOXA2 HOXA6 HOXA9 HOXB13 HOXB8 HOXC12 HOXC4 HOXC8 HOXD10 HOXD12 HOXD13 HOXD3 HOXD9 HP1BP3 HSF1 HSP90AB1 HSP90B1 HSPA1B HSPA2 HSPA4 HSPA5 HSPA8 HSPA9 HSPB1 HSPH1 HTT HUWE1 IARS1 ID1 ID2 ID3 ID4 IFRD1 IFT20 IFT57 IFT88 IGF1R IGF2BP1 IGF2BP3 IGHMBP2 IGSF8 IK IKBKB IKBKG IKZF1 IKZF2 IKZF3 IKZF4 IL17RA IL1RAP IL6ST ILF2 ILF3 IMP4 IMPDH2 INA INCENP ING2 INPPL1 INTS3 INVS IQCB1 IQGAP1 IRAK1 IRAK3 IRF1 IRF4 IRF7 IRF8 IRF9 IRS1 ISG20L2 ISL2 ITCH ITGB1 ITGB3 ITPR1 ITPR3 ITSN1 IVNS1ABP JADE1 JAK1 JAK2 JARID2 JDP2 JUN JUNB JUP KAT2A KAT2B KAT5 KAT6A KAT8 KATNB1 KCNA2 KCNB1 KCND2 KDM2B KDR KEAP1 KHDRBS1 KIF20B KIF21B KIF23 KIF4A KIF5C KIT KL KLC1 KLC2 KLC3 KLF10 KLF4 KLHL2 KMT2A KMT2C KMT5B KMT5C KNTC1 KPNA1 KPNA3 KPNA4 KPNA6 KPNB1 KRT76 KRT8 L3MBTL2 LAS1L LASP1 LBR LCK LDB1 LDB2 LEF1 LEMD3 LEO1 LGALS1 LGALS3 LHX2 LHX9 LIG3 LIMK1 LIN54 LIN7C LIPC LMNA LMNB1 LMO2 LMX1A LMX1B LPXN LRP5 LRP6 LRPPRC LRRK2 LSAMP LUC7L LUC7L2 MAD1L1 MAD2L1 MAD2L2 MAFA MAFB MAFG MAFK MAGED1 MAGI1 MAK16 MAML1 MAP2K1 MAP2K2 MAP2K4 MAP2K6 MAP2K7 MAP3K2 MAP3K7 MAPK1 MAPK10 MAPK14 MAPK3 MAPK6 MAPK8 MAPK9 MAPKAPK2 MAPKAPK5 MAPT MARCKS MARK2 MATR3 MAX MBD3 MBP MC4R MCL1 MCM10 MCM2 MCM3 MCM4 MCM5 MCM6 MCM7 MDC1 MDFI MDH2 MDM2 MDM4 MECP2 MED1 MED14 MED15 MED16 MED17 MED19 MED21 MED30 MED31 MED6 MED7 MEF2C MEIS1 MEIS2 MELK MEN1 MEOX1 MEOX2 MET MGST3 MIS12 MITF MIXL1 MKI67 MKS1 MLLT1 MLLT10 MLLT3 MLXIPL MMS19 MORF4L1 MPDZ MPRIP MRE11 MRTO4 MSH2 MSH6 MSL1 MSX1 MSX2 MTA1 MTA2 MTF1 MTF2 MUSK MXI1 MYB MYBBP1A MYBL2 MYC MYCBP2 MYCN MYD88 MYH10 MYH9 MYO18A MYO5A MYO6 MYO7A MYOCD MYOD1 MYOF MYOG MZF1 NAB2 NACA NACC1 NANOG NAP1L1 NAP1L2 NBN NBR1 NCAPD2 NCK1 NCOA1 NCOA2 NCOA3 NCOA5 NCOA6 NCOR1 NCOR2 NDC80 NDE1 NDEL1 NDN NDUFA13 NEDD4 NEDD4L NEDD8 NEFH NEFL NEK2 NEK9 NEO1 NET1 NEUROD1 NEUROG2 NF1 NFATC1 NFATC3 NFATC4 NFE2 NFE2L2 NFKB1 NFKB2 NFKBIA NFKBIZ NFYA NGFR NGLY1 NHERF1 NIFK NKRF NKX2-1 NKX2-2 NKX2-3 NKX2-5 NKX3-1 NKX3-2 NOC4L NOL10 NONO NOP14 NOP2 NOS1 NOS2 NOTCH1 NOTCH4 NOXO1 NPHP1 NPHP4 NPHS1 NPM1 NPM3 NR0B1 NR0B2 NR1H3 NR1H4 NR1I2 NR2F6 NR3C1 NR4A1 NR5A1 NR5A2 NR6A1 NRCAM NRF1 NRIP1 NRIP2 NRXN1 NSD1 NSD2 NSMCE3 NUB1 NUCB1 NUCLEOLIN NUDC NUMA1 NUMB NUP107 NUP133 NUP155 NUP160 NUP188 NUP214 NUP42 NUP50 NUP62 NUP85 NUP88 NUP93 NUP98 NXF1 NXT1 NXT2 OCLN OGT OLA1 OLIG1 OLIG2 OTX2 PABPC1 PAF1 PAFAH1B1 PAFAH1B2 PAK1 PAK2 PARK7 PARP1 PATJ PATZ1 PAWR PAX3 PAX6 PAX7 PAX9 PBRM1 PBX1 PBX2 PBX3 PBX4 PCBD1 PCBP1 PCBP2 PCDH15 PCGF1 PCGF2 PCGF5 PCGF6 PCM1 PCNA PDC PDCD6 PDGFRB PDLIM5 PDS5A PDS5B PDX1 PDZK1 PELP1 PER1 PFN1 PFN2 PGAM2 PHB2 PHC1 PHC2 PHF10 PHF2 PHF20 PIAS1 PIAS2 PIAS3 PIAS4 PIK3C2A PIK3R1 PIN1 PITX2 PKD1 PKD2 PKM PKNOX1 PKNOX2 PLAGL2 PLCB1 PLCG1 PLEKHO1 PLK1 PLK4 PLRG1 PML POGZ POLD1 POLD3 POLE POLH POLI POLK POLR1A POLR1B POLR2A POLR2B POLR2C POLR2D POLR2G POLR2H POLR2I POLR3E POLR3F POU2F1 POU4F2 POU5F1 POU6F1 PPARA PPARD PPARG PPARGC1A PPARGC1B PPIE PPIL1 PPIL2 PPL PPP1CA PPP1CB PPP1CC PPP1R10 PPP1R12A PPP1R7 PPP1R9A PPP2CB PPP2R1A PPP2R5A PPP5C PRC1 PRDM16 PRDX1 PRKAA1 PRKACA PRKACB PRKCA PRKCB PRKCD PRKCZ PRKDC PRMT1 PRMT5 PRNP PRP4K PRPF19 PRPF40A PRPF6 PRPF8 PSEN1 PSEN2 PSMA1 PSMA2 PSMB5 PSMC1 PSMC2 PSMC3 PSMC4 PSMC5 PSME3 PSPC1 PTBP1 PTBP3 PTEN PTGES3 PTGIR PTK2B PTPN6 PURA PWP1 PWP2 PXN PYGO1 RAB3GAP1 RAB5A RAB8A RAC1 RAC2 RACGAP1 RACK1 RAD18 RAD21 RAD23B RAD50 RAD51 RAE1 RAF1 RAG1 RAI14 RAN RANBP2 RANGAP1 RARA RARB RARG RARS1 RASSF1 RAVER1 RB1 RBAK RBBP4 RBBP7 RBL1 RBL2 RBM14 RBM17 RBM19 RBM28 RBM39 RBM5 RBM8A RBMX RCOR1 RCOR2 RDX RECQL4 REL RELA RELB RERE REST REV1 RFC1 RFC4 RFC5 RFPL4A RFX4 RFXANK RGS12 RGS13 RGS7BP RGS9 RHEB RHEBL1 RHOA RIF1 RIN1 RING1 RIPK1 RMI1 RNF10 RNF11 RNF111 RNF14 RNF2 RNF4 RNF7 ROCK2 ROR2 RORB RORC RPA1 RPA2 RPA3 RPGRIP1L RPL10 RPL23 RPL3 RPL4 RPL5 RPL6 RPL9 RPLP0 RPN2 RPS14 RPS24 RPS25 RPS27 RPS3 RPS3A RPS6KA3 RPS6KA5 RPS7 RPS9 RPSA RRM2 RRN3 RRP12 RRP1B RRP9 RSBN1 RSL1D1 RSRC1 RTKN2 RTN4 RUNX1 RUNX1T1 RUNX2 RUVBL1 RUVBL2 RXRA RXRB RXRG RYBP RYK RYR2 SAE1 SALL1 SALL4 SAP30 SAP30BP SASS6 SATB2 SCAND1 SCMH1 SEC13 SENP2 SENP3 SERBP1 SERTAD1 SERTAD2 SET SETDB1 SF1 SF3A1 SF3A2 SF3A3 SF3B1 SF3B2 SF3B3 SFN SFPQ SFRP1 SFRP2 SGCA SGF29 SGO2 SH2B1 SH2B2 SH3KBP1 SHANK3 SHARPIN SHC1 SHH SHOC2 SHPRH SIAH1 SIAH2 SIN3A SIN3B SIRT1 SIRT2 SIX1 SIX6 SKI SKIC8 SKIL SKP2 SLC25A22 SLC2A1 SLC2A4 SLC34A1 SLC8A1 SLF1 SLTM SMAD1 SMAD2 SMAD3 SMAD4 SMAD5 SMAD6 SMAD7 SMAD9 SMARCA1 SMARCA2 SMARCA4 SMARCB1 SMARCC1 SMARCC2 SMARCD1 SMARCD3 SMARCE1 SMC1A SMC2 SMC3 SMC4 SMC5 SMC6 SMCHD1 SMN1 SMURF1 SMYD1 SNAI1 SNAP23 SNAP29 SNAPC4 SND1 SNRNP70 SNRPB SNRPC SNRPD1 SNRPD2 SNRPD3 SNTA1 SNTB2 SNW1 SOCS1 SOCS6 SOCS7 SOD1 SORBS2 SOS1 SOX10 SOX15 SOX2 SOX6 SOX8 SOX9 SP1 SP2 SP3 SP7 SPAG5 SPI1 SPOP SPRY2 SQSTM1 SRC SREBF1 SRF SRI SRP68 SRP72 SRRM1 SRY SSB SSBP2 SSBP3 SSRP1 STAG2 STAM2 STAT1 STAT2 STAT3 STAT5A STAT5B STAT6 STIP1 STK38 STK4 STRAP STUB1 STX1A STXBP1 SUB1 SUDS3 SUFU SUMO1 SUMO2 SUMO3 SUPT16H SUPT5H SUPT6H SUZ12 SVIL SYCP2 SYCP3 SYK SYMPK SYN1 SYNCRIP TACC2 TAF1 TAF13 TAF15 TAF1B TAL1 TARDBP TBL1X TBL1XR1 TBL3 TBP TBX1 TBX21 TBX6 TCERG1 TCF12 TCF21 TCF3 TCF4 TCF7L1 TCF7L2 TCP1 TDG TEAD1 TEK TELO2 TENT2 TERF1 TERF2 TET1 TET2 TFDP1 TFDP2 TFIP11 TGFB1I1 TGFBR1 TGFBR2 TGIF1 THOC5 THRA THRAP3 THRB THY1 TIAL1 TIAM1 TIMELESS TIMM50 TIPIN TIRAP TLE1 TLE4 TLE5 TLN1 TLR4 TLX1 TLX3 TMEM109 TMEM204 TMF1 TMOD3 TMPO TMSB4X TNF TNFAIP3 TNFRSF11A TNFRSF19 TNFRSF1A TNK2 TNPO1 TOP1 TOP2A TOP2B TOP3A TOPBP1 TOX3 TP53 TP53BP1 TPR TPT1 TPX2 TRAF2 TRAF4 TRAF6 TRIM11 TRIM24 TRIM25 TRIM27 TRIM28 TRIM33 TRIM35 TRIM63 TRIM69 TRIP12 TRIP13 TRIP4 TRIP6 TRPC1 TRPC4 TRPS1 TRRAP TSC1 TSC2 TSC22D3 TSEN15 TSG101 TSR1 TTN TUBA1A TUBA4A TUBB TUBB1 TUBB3 TUBG1 TUBGCP2 TUBGCP3 TYRO3 UBA2 UBC UBE2C UBE2D3 UBE2E1 UBE2E3 UBE2I UBE2L3 UBE2N UBE2W UBE3A UBE4B UBP1 UBQLN1 UBQLN2 UBR5 UBTF UCHL1 UFD1 UHRF1 UIMC1 UPF1 USF1 USH1C USH2A USP2 USP7 USP8 UXT VAMP2 VANGL2 VAPA VAX2 VCL VCP VDR VEGFA VEZF1 VHL VIM VPS18 WAPL WAS WDR12 WDR18 WDR3 WDR33 WDR5 WDR82 WDTC1 WIZ WNT7B WWP2 WWTR1 XAB2 XIAP XPO1 XPO4 XRCC1 XRCC5 XRCC6 YAP1 YBX1 YWHAB YWHAE YWHAZ YY1 ZAP70 ZBTB16 ZBTB3 ZBTB33 ZBTB7B ZBTB9 ZCCHC8 ZFP42 ZFP82 ZFPM1 ZFR ZIC2 ZMYM2 ZNF219 ZNF292 ZSCAN2 ZWINT ZZZ3

Column: pone.0130743.s008.xls-Top_25-Unnamed_5
Genes (1614): AATF ABCF1 ABRAXAS2 ABTB1 ACIN1 ACTL6A ACTL6B ADAR ADD1 ADD3 ADNP ADRM1 AEBP1 AEBP2 AFDN AGAP3 AGO2 AGPAT5 AHCTF1 AHR AIFM1 AIMP2 AKAP8 ALX4 ALYREF ANAPC1 ANAPC2 ANAPC4 ANAPC5 ANAPC7 ANKRA2 ANKRD17 ANKRD37 ANKRD7 ANLN ANP32B ANP32E ANXA5 APAF1 APBB2 APEX1 APLF APLP2 APPL1 APRT AQP1 AQR AR ARFGAP2 ARHGAP22 ARHGAP35 ARID1A ARID1B ARID3A ARID3B ARID5B ARL4D ARRB2 ASCC3 ASCL1 ASCL3 ASF1A ASH1L ASH2L ASXL1 ATAD2 ATAD5 ATF2 ATF3 ATF6 ATF7IP ATP6V0A1 ATR ATRX ATXN2 ATXN2L BACH1 BAG4 BAHD1 BAP1 BARD1 BARX2 BASP1 BAZ1A BAZ1B BCAS2 BCL10 BCL11A BCL11B BCL3 BCL6 BCL9 BCL9L BCLAF1 BCOR BECN1 BIRC3 BMAL1 BMI1 BMP2K BNC2 BOP1 BPTF BRAF BRD3 BRD4 BRD7 BRD8 BRMS1 BRPF1 BRWD1 BTBD10 BTF3 BTRC BUB1 BUB1B BUB3 BYSL CABIN1 CACNA1C CACYBP CAD CALR CAMK1 CAND1 CAND2 CAPN2 CARM1 CASP7 CASP9 CBFA2T3 CBL CBLB CBLC CBR1 CBX2 CBX4 CBX5 CBX6 CBX7 CBX8 CCAR1 CCNA1 CCNA2 CCNB1 CCNC CCND1 CCND2 CCND3 CCNE1 CCNG1 CCNT1 CD2BP2 CDC23 CDC34 CDC40 CDC5L CDC6 CDCA5 CDCA7L CDK4 CDK6 CDK8 CDK9 CDKL1 CDKN1A CDKN1B CDX1 CDX2 CEBPA CEBPB CEBPZ CENPB CENPQ CERS2 CERS5 CFL1 CHD1 CHD1L CHD3 CHD5 CHD7 CHD8 CHEK2 CHMP1A CHUK CIB1 CIITA CIRSR CITED2 CITED4 CIZ1 CLIC1 CLK3 CLOCK CLP1 CLPX CMAS CNOT3 COIL COPG1 COPS2 COPS3 COPS4 COPS5 COPS6 COPS7A COPS7B COPS8 CPNE1 CPS1 CPSF1 CPSF2 CPSF3 CPSF6 CRBN CREB3L4 CREBBP CRIPTO CRNKL1 CRY1 CRY2 CSDC2 CSE1L CSNK1D CSNK1E CSNK2A1 CSNK2A2 CSNK2B CSRP2 CSTF3 CTBP1 CTBP2 CTCF CTNNBIP1 CTNNBL1 CTNND1 CTR9 CUL4B CUL5 CUL7 CWC15 CXADR CXXC1 CXXC5 DAB2 DAP3 DAXX DAZAP2 DBP DCAF1 DCLRE1A DDB1 DDB2 DDIT3 DDX1 DDX17 DDX18 DDX19A DDX20 DDX21 DDX24 DDX27 DDX28 DDX39A DDX3X DDX3Y DDX4 DDX41 DDX42 DDX46 DDX47 DDX5 DDX50 DDX51 DDX52 DDX54 DDX56 DEAF1 DEDD DFFB DGKZ DHX15 DHX33 DHX35 DHX36 DHX38 DIDO1 DIMT1 DIS3 DKC1 DLD DLST DLX5 DMAP1 DMRT2 DMRTC2 DNAJA2 DNAJB1 DNAJB6 DNAJC2 DNAJC7 DNMT1 DNMT3A DNMT3B DNMT3L DNTTIP1 DNTTIP2 DPY30 DTL DUSP1 DUSP2 DUSP3 DUT E2F1 E2F2 E2F3 E2F4 E2F5 E2F6 EAPP EBNA1BP2 ECD ECSIT EDC4 EED EEF1A1 EEF1A2 EEF1D EFTUD2 EGFR EGR1 EGR2 EHMT1 EHMT2 EID1 EIF2B5 EIF2S1 EIF3A EIF3E EIF3G EIF3K EIF3L EIF4A3 EIF4EBP1 EIF4ENIF1 EIF5A EIF6 ELAVL1 ELF1 ELF4 ELK1 ELL ELOA ELOB ELOC ELP1 ELP3 EMG1 EMX1 EN1 ENY2 EP300 EP400 EPAS1 EPC1 EPC2 EPN1 EPS15L1 ERBB2 ERCC3 ERCC8 ERG ESD ESR2 ESRRA ESRRB ESRRG ETS1 ETS2 ETV3 ETV4 ETV6 EWSR1 EXOSC10 EXOSC4 EXOSC5 EXOSC6 EXOSC7 EYA1 EYA3 EZH1 EZH2 FAF1 FAM110B FANCD2 FANCI FAS FBL FBXO11 FBXO3 FBXO32 FBXO38 FCF1 FEN1 FERD3L FERMT2 FHL1 FIZ1 FLI1 FLT1 FLT3 FMR1 FOS FOSB FOXE3 FOXH1 FOXN2 FOXO1 FOXO3 FOXP1 FOXP3 FOXP4 FRG1 FTO FTSJ3 FUBP3 FUS FXR1 FYB1 FZR1 G3BP1 GADD45A GADD45B GAR1 GATA1 GATA2 GATA3 GATA4 GATA5 GATA6 GATAD2A GATAD2B GBP2 GCH1 GEMIN7 GET3 GFI1 GFI1B GHR GLI1 GLI2 GLI3 GLIS2 GMCL1 GMEB1 GMEB2 GMNN GNL2 GNL3 GNL3L GOLGA3 GOLPH3 GPBP1 GPI GPS1 GPS2 GPX4 GRAP2 GRB2 GRHL2 GSC GSTP1 GTF2A1 GTF2B GTF2E1 GTF2E2 GTF2H1 GTF2I GTF3C1 GTF3C2 GTF3C5 GTF3C6 GTPBP4 H1-1 H1-10 H1-2 H1-3 H1-4 H1-5 H2AC20 H2AC21 H2AC25 H2AX H2BC14 H2BC21 H3-3A HADHA HAND1 HAND2 HCFC1 HCLS1 HDAC1 HDAC10 HDAC2 HDAC5 HDAC7 HDAC9 HDGF HDGFL3 HDLBP HEATR1 HELLS HELZ HES1 HES6 HESX1 HHEX HIF1A HIP1 HIPK1 HIRA HLTF HMG20A HMG20B HMGA2 HMGB2 HNF1A HNF1B HNF4A HNF4G HNRNPA0 HNRNPA2B1 HNRNPAB HNRNPC HNRNPD HNRNPDL HNRNPF HNRNPK HNRNPL HNRNPLL HNRNPM HNRNPR HNRNPU HNRNPUL1 HNRNPUL2 HORMAD1 HOXA1 HOXA10 HOXA11 HOXA13 HOXA2 HOXA9 HOXB1 HOXB8 HOXC12 HOXC4 HOXC8 HOXD12 HOXD13 HP1BP3 HSF1 HSPA4 HSPA8 HSPH1 HTATSF1 HUWE1 IARS1 IBTK ID1 ID2 ID3 IDH3G IFRD1 IGF2BP1 IGF2BP2 IGF2BP3 IGHMBP2 IK IKBKB IKBKG IKZF1 IKZF3 IKZF4 ILF2 ILF3 IMP3 IMP4 IMPA1 IMPDH2 ING2 ING3 INO80 INO80E INSR INTS1 INTS10 INTS3 INTS4 INTS6 INTS7 INTS8 IPO4 IPO5 IPO7 IPO8 IPO9 IRAK1 IRF1 IRF4 IRF5 IRF7 IRF8 IRS1 ISG20L2 ITCH IVNS1ABP JADE1 JARID2 JDP2 JMJD1C JUN JUNB KANK1 KAT5 KAT6A KAT8 KCTD13 KDM2B KDM6A KHDRBS1 KIF18B KIF20B KIT KLF1 KLF10 KLF11 KLF13 KLF2 KLF4 KLF5 KLF6 KMT2A KMT2B KMT2C KPNA1 KPNA3 KPNA4 KPNA6 KPNB1 KRR1 KRT18 L3MBTL2 LARP7 LAS1L LAT LBR LDB1 LEF1 LEMD3 LEO1 LGALS1 LGALS3 LHX2 LHX9 LIG1 LIG3 LIN54 LMO2 LMX1B LRPPRC LRRC59 LSM2 LSM4 LTV1 LUC7L LUC7L2 LUC7L3 LYAR MAEL MAF MAFB MAFG MAFK MAGOH MAK16 MALT1 MAML1 MAN1A2 MAP2K4 MAP2K7 MAP3K2 MAP3K7 MAPK10 MAPK6 MAPK7 MAPKAPK2 MAPKAPK5 MARK2 MATR3 MAX MBD2 MBD3 MBIP MBNL1 MBP MBTD1 MC4R MCC MCM10 MCM2 MCM4 MCM5 MCM6 MCM7 MDC1 MDH2 MDM2 MDM4 MDN1 MECP2 MED1 MED13 MED13L MED14 MED15 MED16 MED17 MED18 MED19 MED20 MED21 MED23 MED24 MED25 MED26 MED27 MED29 MED30 MED31 MED4 MED6 MED7 MED8 MEF2A MEF2C MEIS1 MEIS2 MEN1 MEOX1 MEOX2 MGA MIS12 MITF MIXL1 MKI67 MLF1 MLLT1 MLLT10 MLLT3 MLXIPL MNT MORF4L1 MPHOSPH10 MRE11 MRFAP1 MRTO4 MSH2 MSH3 MSH6 MSL1 MSX1 MSX2 MTA2 MTAP MTF2 MTREX MUC1 MUTYH MVP MXD1 MXD4 MXI1 MYB MYBBP1A MYCBP2 MYCN MYOCD MYOD1 MYOF MYOG MYSM1 NAB2 NACA NACC1 NACC2 NANOG NAP1L1 NAP1L2 NAT10 NBN NCAPD2 NCAPD3 NCAPG2 NCAPH2 NCDN NCOA1 NCOA2 NCOA3 NCOA5 NCOA6 NCOR2 NDC1 NDC80 NEDD4 NEDD4L NEIL2 NELFCD NEUROD1 NEUROG2 NFATC1 NFATC2 NFATC2IP NFKB1 NFKB2 NFKBIA NFKBIB NFKBIZ NFRKB NFYA NFYC NGFR NGLY1 NHP2 NIBAN1 NIFK NIPBL NKAP NKRF NKX2-1 NKX2-2 NKX2-5 NKX3-2 NME1 NOC3L NOC4L NOL10 NOL11 NOL12 NOL6 NOM1 NONO NOP10 NOP14 NOP2 NOP53 NOP58 NOSIP NOTCH1 NPM2 NPM3 NR0B1 NR0B2 NR1H3 NR1H4 NR1I2 NR3C2 NR4A1 NR5A1 NR5A2 NR6A1 NRBF2 NRF1 NRIP1 NRIP2 NRM NSD1 NSD2 NSD3 NSFL1C NUB1 NUCLEOLIN NUFIP2 NUMB NUP107 NUP133 NUP155 NUP160 NUP188 NUP214 NUP50 NUP85 NUP88 NUP93 NUP98 NUPR1 NUSAP1 NVL NXF1 NXN OAS3 OASL OLA1 OLIG1 OLIG2 OSBPL3 OTX2 P3H1 PABPC1 PABPC4 PAF1 PAK1 PAK1IP1 PAK2 PALLD PAPOLB PARD6A PARP1 PARP2 PATZ1 PAX3 PAX6 PAX7 PAXIP1 PBRM1 PBX1 PBX2 PBX3 PBX4 PCBD1 PCBP1 PCBP2 PCGF1 PCGF2 PCGF3 PCGF5 PCGF6 PCNA PDC PDCD11 PDCD4 PDE1A PDE1B PDGFRA PDGFRB PDLIM1 PDS5A PDS5B PDX1 PEG3 PELI1 PELP1 PER1 PER3 PES1 PEX1 PGAM2 PGR PHC1 PHC2 PHF1 PHF10 PHF12 PHF2 PHF20 PHF21A PHF5A PIAS1 PIAS2 PIAS3 PIAS4 PICALM PIDD1 PIK3C2A PIK3CB PIK3R1 PIN1 PIP4K2C PITX1 PITX2 PKM PKNOX1 PLA2G4A PLCB1 PLEKHO1 PLRG1 PML PMS1 PNN PNO1 POGK POGZ POLB POLD1 POLD3 POLDIP3 POLE POLH POLI POLK POLR1A POLR1B POLR1E POLR1G POLR2A POLR2B POLR2C POLR2E POLR2G POLR2H POLR3F POP1 POU1F1 POU2F1 POU4F1 POU4F2 POU5F1 POU6F1 PPAN PPARA PPARD PPARG PPARGC1A PPHLN1 PPIE PPIG PPIH PPIL1 PPIL2 PPP1CA PPP1CB PPP1R10 PPP1R7 PPP2R5A PPP2R5C PRDM16 PRDX1 PRKAA1 PRKAB1 PRKAG1 PRKCI PRKCZ PRKDC PRMT1 PRMT2 PRMT5 PROP1 PROX1 PROX2 PRP4K PRPF19 PRPF3 PRPF31 PRPF4 PRPF6 PRPF8 PRUNE1 PSIP1 PSMA2 PSMA5 PSMA6 PSMA7 PSMB2 PSMB3 PSMB4 PSMB5 PSMB6 PSMC1 PSMC2 PSMC3 PSMC4 PSMC5 PSMC6 PSME3 PSMG2 PSPC1 PTBP1 PTBP2 PTBP3 PTEN PTPA PTPN14 PTPN6 PUF60 PURA PWP1 PWP2 PYGO1 RAB3GAP1 RAC2 RAD21 RAD23B RAD50 RAD9A RAE1 RAG1 RAN RANBP2 RARA RARB RARG RARS1 RAVER1 RBAK RBBP4 RBBP7 RBL1 RBL2 RBM10 RBM14 RBM15 RBM17 RBM19 RBM28 RBM3 RBM34 RBM39 RBM5 RBM8A RBMX RBMXL2 RCC2 RCL1 RCOR1 RCOR2 RCOR3 REC8 RECQL4 REL RELA RELB RERE REST REV1 REXO2 REXO4 RFC1 RFC2 RFC3 RFC4 RFC5 RFX1 RFX4 RFXANK RFXAP RGS12 RGS3 RHEB RHOC RIF1 RING1 RMI1 RNF10 RNF11 RNF111 RNF14 RNF2 RNF7 RNPC3 ROGDI RORB RORC RPA1 RPA2 RPA3 RPL10 RPL23 RPL23A RPL3 RPL4 RPL5 RPL6 RPL9 RPLP0 RPN2 RPS10 RPS14 RPS19BP1 RPS24 RPS25 RPS27 RPS3 RPS3A RPS6KA3 RPS6KA4 RPS6KA5 RPS9 RPSA RRM2 RRN3 RRP12 RRP15 RRP1B RRP9 RRS1 RSBN1 RSL1D1 RSRC1 RTN4 RUNX1 RUNX1T1 RUNX2 RUVBL1 RUVBL2 RXRA RXRB RXRG RYBP RYK SAE1 SALL1 SALL2 SALL3 SALL4 SAP130 SAP30BP SART1 SASH3 SATB2 SBF1 SCAND1 SCMH1 SCX SEC13 SENP2 SENP3 SENP6 SERBP1 SERTAD1 SERTAD2 SERTAD3 SETDB1 SETX SF1 SF3A1 SF3A2 SF3A3 SF3B1 SF3B2 SF3B3 SF3B4 SF3B5 SF3B6 SFN SFPQ SGF29 SGO1 SGO2 SH3BP4 SHH SHOC2 SHPRH SIAH2 SIN3A SIN3B SIRT1 SIRT6 SIRT7 SIX1 SKI SKIC8 SKIL SKP2 SLC25A10 SLC2A1 SLTM SLU7 SMAD1 SMAD2 SMAD3 SMAD5 SMAD6 SMAD7 SMAD9 SMARCA1 SMARCA4 SMARCAD1 SMARCB1 SMARCC1 SMARCC2 SMARCD1 SMARCD2 SMARCD3 SMARCE1 SMC1A SMC1B SMC2 SMC3 SMC4 SMC5 SMCHD1 SMN1 SMU1 SMURF1 SMYD1 SMYD2 SMYD3 SNAI1 SNAI2 SNAI3 SNAPC4 SNAPC5 SNCAIP SND1 SNRNP200 SNRNP27 SNRNP40 SNRNP70 SNRPA SNRPA1 SNRPB SNRPB2 SNRPD1 SNRPD2 SNRPD3 SNRPF SNRPG SNW1 SNX6 SOCS1 SOCS7 SON SOX10 SOX15 SOX2 SOX8 SOX9 SP1 SP110 SP2 SP3 SPI1 SREBF1 SRF SRP19 SRP68 SRRM1 SRRM2 SRRT SRY SS18L1 SSB SSBP2 SSBP3 SSRP1 STAG1 STAG2 STAG3 STAM2 STAT1 STAT2 STAT3 STAT5A STAT5B STAT6 STIP1 STK35 STK38 STK38L STK4 STN1 STON2 STRAP STRBP STRIP1 STUB1 SUB1 SUDS3 SUFU SUGT1 SUMO1 SUMO2 SUMO3 SUPT16H SUPT4H1 SUPT5H SUPT6H SUZ12 SVIL SYCP2 SYF2 SYMPK SYN1 SYNCRIP TAF1 TAF10 TAF13 TAF15 TAF1B TAF4 TAF6 TAF6L TAF9 TAL1 TARDBP TAX1BP3 TBL3 TBP TBX1 TBX20 TBX21 TBX3 TBX5 TBX6 TCERG1 TCF12 TCF21 TCF3 TCF4 TCF7L1 TCF7L2 TCOF1 TDG TDRD3 TELO2 TENT2 TERT TET1 TET2 TEX10 TFDP1 TFDP2 TFIP11 TFPT TGIF1 THAP7 THOC3 THOC6 THRA THRAP3 THRB TIAL1 TIMELESS TIMM50 TIPIN TJP2 TKT TLE1 TLE4 TLE5 TLK1 TLX3 TMF1 TMPO TMSB4X TNFAIP1 TNFAIP3 TNFRSF1A TNIP1 TNK2 TNPO1 TNPO3 TOLLIP TOP1 TOP2A TOP2B TOR1AIP1 TOX2 TOX3 TOX4 TP53BP1 TPT1 TRAF6 TRERF1 TRIM21 TRIM24 TRIM25 TRIM27 TRIM28 TRIM33 TRIM35 TRIM63 TRIM69 TRIP12 TRIP13 TRIP6 TRPS1 TRRAP TSC22D3 TSEN15 TSG101 TSR1 TTF1 TTF2 TUT4 TWIST1 TWIST2 TXNL1 U2AF1 U2AF2 UBA2 UBC UBE2C UBE2E1 UBE2I UBE2N UBE2W UBE2Z UBE3A UBE3C UBE4B UBN2 UBP1 UBR4 UBTF UCHL1 UCHL5 UFD1 UHMK1 UHRF1 UIMC1 UMPS UNC45A UPF1 URB1 USF1 USP16 USP21 USP39 USP48 USP7 USP8 UTP14A UTP15 UTP18 UTP20 UTP3 UTP6 VAX2 VDR VEZF1 VHL VPS25 VPS36 VPS72 VRK1 VRK3 VSX2 WAC WAPL WDR12 WDR18 WDR3 WDR33 WDR43 WDR5 WDR75 WDR82 WDTC1 WEE1 WIZ WRNIP1 WTAP WWP1 WWP2 WWTR1 XAB2 XIAP XPO1 XPO4 XPO5 XPO7 XPOT XRCC1 XRCC5 XRCC6 XRN2 YAF2 YAP1 YBX1 YBX2 YEATS4 YLPM1 YWHAB YY1 ZBTB10 ZBTB11 ZBTB16 ZBTB17 ZBTB2 ZBTB24 ZBTB33 ZBTB34 ZBTB43 ZBTB7A ZBTB7B ZBTB8B ZBTB9 ZC3HAV1 ZCCHC8 ZEB2 ZFAND2A ZFHX3 ZFP1 ZFP36 ZFP42 ZFP82 ZFP91 ZFPM1 ZFPM2 ZFR ZIC2 ZIC3 ZMYM2 ZMYM3 ZMYND11 ZNF106 ZNF148 ZNF219 ZNF292 ZNF638 ZSCAN10 ZSCAN21 ZWINT

Column: pone.0130743.s008.xls-Top_25-Unnamed_6
Genes (1615): ABL1 ABRAXAS2 ACTA1 ACTB ACTC1 ACTL6A ACTL6B ACTN1 ACTN2 ACTR10 ACTR1A ACTR1B ACVR1 ADCY3 ADD1 ADNP ADRM1 AEBP2 AFDN AGO2 AGRN AHCTF1 AHI1 AICDA AKAP8 AKAP9 AKT1 AKT2 AKT3 ALS2 ALX4 ALYREF AMFR ANAPC1 ANAPC10 ANAPC11 ANAPC13 ANAPC2 ANAPC4 ANAPC5 ANAPC7 ANP32B ANP32E ANXA1 ANXA2 ANXA5 AP2A1 AP2A2 AP2B1 APBB1 APC APEX1 APLP2 APP APRT AQR AR ARC ARHGEF2 ARID1A ARID1B ARID3B ARL2 ARRB1 ASCL1 ASCL3 ASH2L ASXL1 ATF2 ATF3 ATF4 ATM ATP6V0A1 ATP6V1A ATRX ATXN2 ATXN3 AURKB AXIN1 AXIN2 BACE1 BACH1 BAD BAG1 BAP1 BARX2 BAX BAZ1A BAZ1B BBS4 BCAS2 BCL10 BCL11B BCL2 BCL2L1 BCL6 BCLAF1 BCOR BECN1 BEX3 BICDL1 BIN1 BIRC2 BIRC3 BLM BLOC1S3 BLOC1S4 BLOC1S5 BLOC1S6 BMAL1 BMI1 BMPR2 BOP1 BPTF BRAF BRCA1 BRCA2 BRD7 BRD8 BRMS1 BRSK1 BTBD10 BTK BTRC BUB1 BUB1B BUB3 C1QBP CACNG2 CACYBP CAMK1 CAMK2A CAMK2D CAND1 CAND2 CAPN2 CAPZA1 CAPZA2 CAPZB CARM1 CASK CASP3 CASP8 CAV1 CAV3 CBL CBLB CBR1 CBX1 CBX2 CBX4 CBX5 CBX7 CBX8 CBY1 CC2D2A CCAR1 CCNA2 CCNB1 CCNC CCND1 CCND2 CCND3 CCNE1 CCNG1 CCNT1 CCT2 CCT3 CCT4 CCT5 CCT6A CCT7 CCT8 CD2AP CD3E CD40 CDC16 CDC20 CDC23 CDC27 CDC37 CDC42 CDC5L CDCA5 CDCA8 CDH1 CDH17 CDH2 CDK4 CDK5 CDK5R1 CDK6 CDK9 CDKN1A CDKN1B CDX1 CDX2 CDX4 CEBPA CEBPB CEBPZ CEP152 CEP290 CEP350 CEP43 CEP76 CERS2 CETN2 CFL1 CHD1 CHD3 CHD4 CHD5 CHD7 CHD8 CHMP1A CHUK CIT CITED2 CITED4 CLIC1 CLIP1 CLK3 CLOCK CLTC CNP CNTF COIL COPG1 COPS2 COPS3 COPS4 COPS5 COPS6 COPS7A COPS7B COPS8 COTL1 CPSF1 CPSF2 CPSF3 CPSF6 CREB1 CREBBP CRK CRNKL1 CRY1 CRY2 CSE1L CSF1R CSNK1A1 CSNK1E CSNK2A1 CSNK2A2 CSNK2B CSRP2 CTBP1 CTBP2 CTCF CTNNA1 CTNNB1 CTNNBIP1 CTNND1 CTR9 CTTN CUL3 CUL4B CUL5 CUL7 CWC15 CXXC5 CYLD DAB2 DAG1 DAP3 DAXX DBP DCAF1 DCTN1 DCTN2 DCTN4 DCTN5 DCTN6 DDB1 DDX1 DDX17 DDX18 DDX19A DDX20 DDX21 DDX24 DDX27 DDX39A DDX3X DDX41 DDX42 DDX47 DDX5 DDX50 DDX51 DDX52 DDX56 DGKZ DHX15 DHX33 DHX36 DHX9 DIABLO DIDO1 DIMT1 DIS3 DKC1 DKK1 DLG1 DLG2 DLG3 DLG4 DLGAP1 DLL1 DLX1 DLX2 DLX5 DMAP1 DMD DNAJB11 DNAJB6 DNAJC5 DNM1 DNMT1 DNMT3A DNMT3B DNMT3L DPF2 DPY30 DSN1 DSP DTL DUSP1 DUSP3 DVL1 DVL2 DYNC1H1 DYNC1I1 DYNC1I2 DYNC1LI1 DYNC1LI2 DYNLL1 DYNLL2 DYNLRB1 DYNLT3 E2F1 E2F2 E2F6 EBNA1BP2 ECSIT EDNRA EED EEF1A1 EEF1A2 EEF1D EFTUD2 EGFR EGLN3 EGR1 EGR2 EHMT1 EHMT2 EID1 EIF2S1 EIF3A EIF3E EIF3G EIF3K EIF3L EIF4EBP1 EIF4ENIF1 EIF5A EIF6 ELAVL1 ELL ELOA ELOB ELOC ELP1 EME1 EMG1 EMX1 ENY2 EP300 EP400 EPC1 EPM2A EPN1 EPS15 EPS15L1 EPS8 ERBB2 ERCC3 ERCC8 ERLIN2 ESR1 ESRRA ESRRB ETS2 EWSR1 EXOSC10 EXOSC4 EYA1 EZH1 EZH2 FADD FAF1 FANCD2 FANCI FAS FBL FBXL3 FBXO11 FBXO3 FBXO32 FBXO5 FBXW7 FCF1 FCHO2 FERMT2 FEZ1 FIZ1 FLNA FLNB FLNC FLOT1 FLT1 FOS FOSB FOXA1 FOXH1 FOXO3 FOXP1 FOXP3 FOXQ1 FRG1 FTO FTSJ3 FUS FXR1 FYN FZD1 FZD10 FZR1 GAB2 GADD45A GADD45B GATA1 GATA3 GATA4 GATA6 GATAD2A GATAD2B GBP2 GCK GEMIN7 GET3 GFAP GFI1B GHR GLI1 GLI2 GLI3 GMNN GNAI1 GNAI2 GNAI3 GNAO1 GNB1 GNG2 GNL3 GOLPH3 GPBP1 GPS1 GPX4 GRAP2 GRB10 GRB2 GRHL2 GRIA1 GRIA2 GRID2 GRIK2 GRIK3 GRIK4 GRIN1 GRIN2A GRIN2B GRIN2C GRIN2D GRK2 GRM1 GRM5 GSC GSK3B GSTP1 GTF2A1 GTF2B GTF2E1 GTF2E2 GTF3C1 GTPBP4 H1-1 H1-2 H1-4 H1-5 H2AC20 H2AC21 H2AC25 H2AX H2BC14 H3-3A HADHA HAND1 HAND2 HAUS1 HAUS2 HAUS3 HAUS4 HAUS7 HAUS8 HCFC1 HCLS1 HDAC1 HDAC2 HDAC3 HDAC5 HDAC6 HDAC7 HDAC9 HDLBP HELLS HERPUD1 HES1 HES6 HHEX HIF1A HIP1 HIPK2 HIRA HMGA2 HMGB2 HNF1A HNF1B HNF4A HNRNPA0 HNRNPA1 HNRNPA2B1 HNRNPAB HNRNPC HNRNPD HNRNPF HNRNPH2 HNRNPK HNRNPL HNRNPLL HNRNPM HNRNPU HNRNPUL2 HOMER1 HOMER2 HOMER3 HOPX HOXA1 HOXA6 HOXA9 HOXB13 HOXB8 HOXC4 HOXD13 HOXD3 HP1BP3 HSP90AA1 HSP90AB1 HSP90B1 HSPA1B HSPA2 HSPA4 HSPA5 HSPA8 HSPA9 HSPB1 HSPH1 HTT HUWE1 HYOU1 IARS1 ID1 ID2 ID3 IFRD1 IFT20 IFT57 IFT88 IGF2BP1 IGF2BP2 IGHMBP2 IK IKBKB IKBKG IKZF1 IKZF3 IL1R1 IL1RAP IL6ST ILF2 ILF3 ILK IMP3 IMP4 IMPA1 IMPDH2 INA INCENP INPP5D INPP5E INSR INTS1 INTS3 INTS7 INTS8 INVS IPO4 IPO5 IPO7 IPO9 IQCB1 IQGAP1 IRAK1 IRF1 IRF5 IRF7 IRF8 IRF9 IRS1 IRS2 ISG20L2 ISL1 ISL2 ITCH ITGA6 ITGB1 ITPR1 ITPR3 ITSN1 JADE1 JAK2 JARID2 JDP2 JMJD1C JUN JUNB JUP KAT2A KAT2B KAT5 KAT8 KATNA1 KATNB1 KDM2B KEAP1 KHDRBS1 KIF18B KIF20B KIF23 KIF3B KIF4A KIF5A KIF5B KIF5C KIFAP3 KIT KLF10 KLF13 KLF4 KLF5 KMT2A KMT2C KNL1 KNTC1 KPNA1 KPNA3 KPNA4 KPNA6 KPNB1 KRR1 KRT1 KRT10 KRT13 KRT14 KRT15 KRT16 KRT17 KRT18 KRT2 KRT33B KRT5 KRT6A KRT6B KRT73 KRT76 KRT77 KRT78 KRT8 KRT9 L3MBTL2 LAS1L LBR LCK LDB1 LDB2 LEF1 LEO1 LGALS1 LGALS3 LHX2 LHX4 LHX9 LIFR LIG1 LIG3 LIMS1 LIN54 LIN7C LMNA LMNB1 LMO1 LMO4 LMX1A LMX1B LRP1 LRP5 LRPPRC LRRK2 LUC7L LUC7L2 LUC7L3 LYN MAD1L1 MAD2L1 MAD2L1BP MAD2L2 MAFB MAFK MAGOH MAK16 MALT1 MAN1A2 MAP2K1 MAP2K2 MAP3K2 MAP3K7 MAPK1 MAPK14 MAPK3 MAPK6 MAPKAPK2 MAPT MARK1 MARK2 MATR3 MAX MBD2 MBD3 MBIP MBP MBTD1 MCL1 MCM2 MCM3 MCM4 MCM5 MCM6 MCM7 MDC1 MDM2 MDM4 MECP2 MECR MED1 MED14 MED15 MED16 MED17 MED23 MED24 MED4 MEF2C MEIS1 MEIS2 MEIS3 MEN1 MEOX1 MGA MICAL3 MIS12 MITF MIXL1 MKI67 MKS1 MLLT10 MLLT3 MLXIPL MNT MORC3 MORF4L1 MPRIP MRE11 MRFAP1 MRTO4 MSH2 MSH3 MSH6 MSX1 MSX2 MTA1 MTA2 MTDH MTF2 MTREX MUC1 MUS81 MUSK MVP MXD1 MXI1 MYB MYBBP1A MYC MYCBP2 MYD88 MYH10 MYH9 MYO15A MYO1C MYO5A MYO7A MYOD1 MYSM1 MZF1 NACA NACC1 NANOG NAP1L1 NAT10 NBN NBR1 NCAPD2 NCAPD3 NCK1 NCOA1 NCOA2 NCOA3 NCOA5 NCOA6 NCOR1 NCOR2 NCSTN NDC1 NDC80 NDE1 NDEL1 NDN NEDD4 NEFH NEFL NEK2 NEK9 NEUROD1 NEUROG1 NEUROG2 NF1 NFATC1 NFATC2IP NFE2 NFE2L2 NFKB1 NFKB2 NFKBIA NFKBIB NFKBIZ NGFR NGLY1 NHLRC1 NHP2 NIFK NIPBL NKRF NKX2-5 NKX3-2 NOC3L NOC4L NOL10 NOL11 NOL6 NOM1 NONO NOP10 NOP14 NOP2 NOP58 NOS1 NOTCH1 NOTCH2 NOTCH3 NOTCH4 NPHP1 NPHP4 NPLOC4 NPM1 NPM3 NR0B1 NR0B2 NR1H3 NR1H4 NR1I2 NR1I3 NR3C1 NR3C2 NR5A2 NR6A1 NRIP1 NRM NSD1 NSD2 NSF NSL1 NSUN2 NTRK1 NUB1 NUCB1 NUCLEOLIN NUDC NUF2 NUMA1 NUMB NUP107 NUP133 NUP155 NUP160 NUP188 NUP214 NUP37 NUP43 NUP62 NUP85 NUP88 NUP93 NUP98 NUPR1 NUSAP1 NVL NXF1 NXF2 NXN NXT1 OAS3 OASL OGT OLA1 OLIG2 OTX2 PABPC1 PABPC4 PAF1 PAFAH1B1 PAK1 PAK2 PARD6A PARK7 PARP1 PARP2 PARVA PATJ PATZ1 PAX3 PAX5 PAX6 PBRM1 PBX1 PBX2 PBX3 PBX4 PCBD1 PCBD2 PCBP1 PCBP2 PCDH15 PCGF1 PCGF2 PCGF5 PCGF6 PCM1 PCNA PDCD11 PDGFRB PDLIM1 PDS5A PDS5B PDX1 PEG3 PER1 PER3 PES1 PEX1 PFN1 PFN2 PGR PHB2 PHC1 PHC2 PHF12 PHF2 PHF20 PHF5A PIAS1 PICALM PIK3C2A PIK3R1 PIN1 PIP4K2C PITX1 PKD2 PKM PKNOX1 PKNOX2 PLCB1 PLCB4 PLCG1 PLEK PLK1 PLRG1 PML PNN PNO1 POGZ POLD1 POLH POLI POLK POLR1B POLR1E POLR2A POLR2B POLR2H POU2F1 POU4F2 POU5F1 PPARA PPARD PPARG PPARGC1A PPHLN1 PPIE PPIG PPIL1 PPP1CA PPP1CB PPP1CC PPP1R10 PPP1R7 PPP1R9B PPP2CA PPP2CB PPP2R1A PPP2R3C PPP2R5A PPP2R5C PPP3CA PPP5C PRDM16 PRDX1 PRDX5 PRKAA1 PRKACA PRKACB PRKAG1 PRKAR2B PRKCB PRKCZ PRKDC PRMT5 PRNP PROP1 PRP4K PRPF19 PRPF31 PRPF6 PRPF8 PRUNE1 PSEN1 PSEN2 PSENEN PSMA2 PSMA5 PSMB4 PSMB5 PSMC1 PSMC2 PSMC3 PSMC4 PSMD10 PSMG2 PSPC1 PTBP1 PTEN PTGES3 PTK2 PTK2B PTPN11 PTPN14 PTPN6 PTPRC PUF60 PURA PWP2 PXN PYGO1 RAB3B RAB3GAP1 RAC1 RAC2 RACGAP1 RACK1 RAD21 RAD23B RAD50 RAD51 RAE1 RAF1 RAG1 RAI14 RAN RANBP2 RANGAP1 RAP1A RARA RARS1 RASD2 RASSF1 RB1 RBBP4 RBBP7 RBL2 RBM14 RBM19 RBM28 RBM39 RBM5 RBM8A RBMX RCL1 RCOR2 RELA RELB REST REV1 RFC4 RFC5 RGS3 RHEB RHEBL1 RHOA RHOC RHOD RHOJ RIF1 RIN1 RING1 RIPK1 RMI1 RMI2 RNF10 RNF11 RNF111 RNF170 RNF2 RNF31 RNF7 ROCK2 RORC RPA1 RPA2 RPGRIP1L RPL10 RPL22 RPL23 RPL23A RPL3 RPL4 RPL5 RPL6 RPL9 RPLP0 RPN2 RPS10 RPS14 RPS24 RPS25 RPS27 RPS3 RPS3A RPS5 RPS6 RPS6KA1 RPS6KA4 RPS7 RPS9 RPSA RRN3 RRP12 RRP15 RRP1B RRP9 RRS1 RSL1D1 RSRC1 RUNX1 RUNX2 RUVBL1 RUVBL2 RXRA RXRG RYBP RYR2 S1PR1 SAE1 SALL1 SALL3 SALL4 SAP130 SART1 SATB2 SCMH1 SCNN1B SEC13 SEC61A1 SEH1L SENP2 SENP3 SENP6 SERTAD1 SERTAD2 SET SETDB1 SETX SF1 SF3A1 SF3A3 SF3B1 SF3B2 SF3B3 SFN SFPQ SFRP1 SFRP2 SFRP5 SGCA SGCB SGCD SGCG SGCZ SGO2 SH2B1 SH2B2 SH3BP4 SH3KBP1 SHANK2 SHARPIN SHC1 SHH SHOC2 SHPRH SIAH2 SIN3A SIN3B SIRT1 SIRT2 SIX1 SIX3 SIX6 SKI SKIC8 SKIL SKP2 SLA2 SLC1A3 SLC25A10 SLC2A1 SLC6A3 SLF1 SLTM SMAD1 SMAD2 SMAD3 SMAD4 SMAD5 SMAD6 SMAD7 SMAD9 SMARCA1 SMARCA2 SMARCA4 SMARCAD1 SMARCB1 SMARCC1 SMARCC2 SMARCD1 SMARCD3 SMARCE1 SMC1A SMC1B SMC2 SMC3 SMC4 SMC5 SMCHD1 SMU1 SMURF1 SMYD1 SNAI1 SNAP23 SNAP25 SNAPC5 SNCA SND1 SNRNP200 SNRNP40 SNRPB SNRPC SNRPD1 SNRPD2 SNRPD3 SNRPF SNRPG SNTA1 SNW1 SNX6 SOCS1 SOCS7 SOD1 SON SORBS1 SORBS2 SOX10 SOX15 SOX2 SOX8 SP1 SP3 SP7 SPAG5 SPC24 SPC25 SPI1 SQSTM1 SRC SRF SRI SRP68 SRRM1 SRRM2 SRRT SRY SS18L1 SSB SSBP2 SSBP3 SSRP1 STAG1 STAG2 STAM2 STAT1 STAT2 STAT3 STAT5A STAT5B STK11 STK38 STK4 STOML3 STON2 STUB1 STX1A STX6 STX7 STX8 STXBP1 SUDS3 SUFU SUMO1 SUMO2 SUMO3 SUPT16H SUPT5H SUPT6H SUZ12 SVIL SYF2 SYK SYMPK SYN1 SYNCRIP TACC2 TAF10 TAF1A TAF1B TAF1C TAF6 TAF9 TAL1 TARDBP TBL1X TBL1XR1 TBL3 TBP TBX21 TBX5 TBX6 TCF12 TCF3 TCF4 TCF7L1 TCF7L2 TCP1 TCTN1 TDG TEAD1 TEAD2 TEAD3 TEK TENT2 TET1 TET2 TEX10 TFDP1 TFIP11 TGFBR1 TGIF1 THRA THRAP3 THRB TIMELESS TIMM50 TIPIN TIRAP TJP2 TLE1 TLE4 TLE5 TLR4 TLX1 TLX3 TMF1 TMPO TNF TNFAIP3 TNFRSF11A TNFRSF1A TNPO1 TNPO3 TOP1 TOP2A TOP2B TOP3A TOPBP1 TOX4 TP53 TPT1 TRAF2 TRAF3 TRAF6 TRAPPC2 TRAPPC3 TRAPPC5 TRIM24 TRIM25 TRIM27 TRIM28 TRIM33 TRIM35 TRIM63 TRPC4 TRRAP TSC22D3 TSEN15 TSG101 TSR1 TTN TUBA1A TUBA1B TUBA4A TUBB TUBB6 TUBG1 TUBGCP2 TUBGCP3 TUBGCP4 TUBGCP5 TUBGCP6 TXNL1 U2AF1 U2AF2 UBA2 UBC UBE2C UBE2I UBE2N UBE2Z UBE3C UBE4B UBP1 UBQLN1 UBR4 UBR5 UBTF UFD1 UHMK1 UHRF1 UIMC1 UMPS UNC45A UPF1 URB1 USF1 USH1C USP16 USP2 USP21 USP48 USP7 USP8 UTP18 UTP20 UTP6 UTRN VAMP2 VAMP8 VANGL2 VCP VDR VEZF1 VHL VIM VPS11 VPS16 VPS18 VPS25 VPS26A VPS29 VPS33B VPS35 VPS45 VRK3 WAPL WAS WASF1 WDR12 WDR18 WDR3 WDR33 WDR43 WDR5 WEE1 WIZ WNT1 WNT3A WNT7B WTAP WWP2 WWTR1 XAB2 XIAP XPC XPO1 XPO4 XPO5 XPO7 XPOT XRCC1 XRCC5 XRN2 YAF2 YAP1 YBX1 YBX2 YEATS4 YES1 YLPM1 YWHAB YWHAE YWHAZ YY1 ZAP70 ZBTB11 ZBTB16 ZBTB2 ZBTB33 ZBTB43 ZC3HAV1 ZCCHC8 ZEB1 ZFP42 ZFP91 ZFPM1 ZFR ZMYM2 ZNF219 ZW10 ZWINT
